Paper: PMC11481411
Gene lists read by software from the paper's tables and supplementary files (Rummagene). Names were converted to human gene symbols, whatever the organism studied; row order is not kept.

Column: ADVS-11-2406633-s001.docx-3-SRSF12
Genes (61): BUD31 C1QBP CELF4 CPSF3 CWC15 DDX1 DDX39A DNAJC6 EIF4A3 ELAVL1 ELAVL2 ESRP1 HNRNPAB HNRNPD HTATSF1 ILF2 KHDRBS3 LSM2 LSM3 LSM4 LSM5 LSM6 LSM7 MAGOH MSI1 PABPC1 PCBP3 PHF5A POLR2G PPIH PPIL1 PQBP1 PRPF18 PSIP1 PUF60 RALY RBM17 RBM38 RBM8A SCNM1 SF3A3 SF3B3 SF3B5 SF3B6 SNRPA SNRPA1 SNRPB SNRPB2 SNRPC SNRPD2 SNRPD3 SNRPE SNRPF SNRPG SNU13 SRPK1 SYNCRIP TXNL4A UPF3B USP39 YBX1

Column: ADVS-11-2406633-s001.docx-3-PTBP1
Genes (61): ADAR CCDC12 CDC40 CELF1 CPSF7 DDX23 DDX42 DDX46 DHX15 DHX16 DHX38 ESRP2 GPKOW IK LSM8 LUC7L2 NAA38 NOSIP PCBP2 PNN PPIG PPIL3 PRP4K PRPF38B PRPF6 PRPF8 PTBP2 QKI RBM10 RBM14 RBM3 RBM4 RBM4B RBM7 RBMXL1 SART3 SF1 SF3A1 SF3A2 SNIP1 SNRNP48 SNW1 SRPK2 SRPK3 SRRM1 SRRT SRSF4 SRSF8 SYF2 TFIP11 TIA1 TIAL1 UPF1 WBP4 WDR33 ZCCHC8 ZMAT2 ZMAT5 ZNF207 ZNF326 ZRANB2

Column: ADVS-11-2406633-s001.docx-3-BUB3
Genes (61): CCAR1 CDK12 CELF3 CELF6 CHERP CIRBP CLK1 CLK4 CPSF1 CPSF2 CTNNBL1 CWC27 DDX17 DDX41 ESS2 EWSR1 FKBP4 FTO FUBP1 FUBP3 GEMIN5 GPATCH1 HNRNPF HNRNPH3 HNRNPK HNRNPM HNRNPU KHDRBS2 LUC7L MBNL3 NCBP2L NOVA1 NOVA2 PCBP1 PPIL4 PRPF19 RAVER1 RBFOX3 RBM11 RBM20 RBM24 RBM42 RBM47 RBM5 RBM6 RBPMS RNPC3 SART1 SMU1 SNRNP200 SNRNP27 SNRNP70 SREK1 SRRM2 SRSF10 SRSF5 STAU1 TCERG1 TTC14 U2AF2 WTAP

Column: ADVS-11-2406633-s001.docx-3-POLR2B
Genes (61): BCAS2 BUD13 CDC5L CPSF4 CSTF1 CSTF2 CWC22 DAZAP1 DHX57 DHX9 EFTUD2 FIP1L1 FMR1 GCFC2 HNRNPA1 HNRNPA1L2 HNRNPA2B1 HNRNPA3 HNRNPC HNRNPL HNRNPLL ISY1 KHDRBS1 KHSRP KIN NCBP1 NCBP2 NONO NUDT21 PLRG1 PPIE PPP1R8 PRCC PRMT5 PRPF3 PRPF38A PRPF4 PTBP3 RBM15 RBM28 RBMX RBMX2 RNF113A RNPS1 SF3B4 SMN1 SMNDC1 SND1 SNRNP25 SNRNP40 SRSF1 SRSF2 SRSF3 SRSF7 SRSF9 TARDBP TRA2B U2AF1 U2SURP WBP11 ZC3H18

Column: ADVS-11-2406633-s001.docx-3-RBM15B
Genes (61): AGGF1 AKAP8L AQR CACTIN CASC3 CCAR2 CCNL1 CD2BP2 CELF5 CLK2 CLK3 CRNKL1 CSTF2T DDX39B DDX3X DDX5 DHX35 DHX8 FASTK FUS GTF2F1 HNRNPA0 HNRNPH1 HNRNPUL1 LGALS3 LUC7L3 MATR3 MBNL1 MBNL2 MTREX MYEF2 NSRP1 POLR2A PPIL2 PPWD1 PRPF31 PRPF40B RBFOX2 RBM19 RBM22 RBM23 RBM25 RBM39 RBM41 RBPMS2 SCAF11 SCAF8 SF3B1 SFSWAP SLU7 SNRNP35 SRSF11 SRSF6 SUGP1 SUGP2 TRA2A XAB2 YJU2 YTHDC1 ZC3H10 ZRSR2

Column: ADVS-11-2406633-s001.docx-3-G3BP2
Genes (60): ACO1 AKAP17A AKAP8 APOBEC3C BOP1 CCDC86 CEBPZ CELF2 DAZ3 DBR1 DDX19B DDX20 DDX3Y DDX47 DNAJC8 EEF2 ESF1 ETF1 FASTKD4 FRG1 GOLGB1 HNRNPCL1 HNRNPDL HNRNPH2 HNRNPR ILF3 LSM11 MARK2 METAP2 NAA15 NOLC1 PABPN1 PARN PKM PRPF40A PRRC2C PSPC1 PUS1 RAVER2 RBFOX1 RBM34 RBM45 SAFB SAFB2 SERBP1 SF3B2 SFPQ SLTM SMN2 SNRPN SSRP1 SUCLG1 SUPV3L1 TAF15 TOE1 TUFM ZC3H8 ZCRB1 ZNF106 ZNF622
